Paper: PMC4486961
Source: Rummagene, which extracts columns of genes from supplementary tables. Genes are given as human symbols even where the study used another organism, and not in the table's order.

Column: srep11729.nxml--Candidate_genes
Caption: 19, BTA 22, BTA 24 and three on BTA X (Fig. 1, Fig. 2, **Table 1**)  Candidate regions for signature of positive selection in EASZUncharacterisedTMEM53C1orf228RNF220ATXN7L1_OR6C4OR2AP1SNRPFCCDC38CARD10 MFNGUBE2D2RXFP2EFHA1ADARB2bta-mir-296XKR4ALOX12RNASEKBAP18BCL6BSLC16A13SLC16A11CLEC10AKLHL10KLHL11ACLY–TRIM39-RPP21LOC512672uncharacterisedCYB5AUncharacterizedbta-mir-2483Metazoa_SRPDGAT2L6IGBP1
Genes (27): ADARB2, TRIM39-RPP21, ACLY, OR6C4, ATXN7L1, KLHL11, CYB5A, SLC16A11, BACC1, CLEC10A, RNASEK, SNRPF, UBE2D2, IGBP1, CCDC38, OR2AP1, BCL6B, DGAT2L6, XKR4, RNF220, KLHL10, RXFP2, ALOX12, MICU2, TMEM53, ARMH1, SLC16A13
